Paper: PMC9612946 (part 11 of 11)
Gene lists read by software from the paper's tables and supplementary files (Rummagene). Names were converted to human gene symbols, whatever the organism studied; row order is not kept.

Column: Table_4.XLSX-Glial_cell_type_specific-Unnamed_280
Caption: 2011; Werling et al., 2016. The genes in these gene sets are summarized in **Supplementary Table 4**  Click here for additional data file
Genes (5): SEMA6A, SPR, CHD9, RALGDS, SH2B3

Column: Table_4.XLSX-Glial_cell_type_specific-Unnamed_281
Caption: 2011; Werling et al., 2016. The genes in these gene sets are summarized in **Supplementary Table 4**  Click here for additional data file
Genes (5): RAP1A, FCGR2A, SH3BP1, TPBG, HOOK3

Column: Table_4.XLSX-Glial_cell_type_specific-Unnamed_282
Caption: 2011; Werling et al., 2016. The genes in these gene sets are summarized in **Supplementary Table 4**  Click here for additional data file
Genes (5): ZNF510, RBPJL, SHCBP1, CIDEB, ITPR2

Column: Table_4.XLSX-Glial_cell_type_specific-Unnamed_283
Caption: 2011; Werling et al., 2016. The genes in these gene sets are summarized in **Supplementary Table 4**  Click here for additional data file
Genes (5): UNC13A, SKAP2, FOXK1, RCBTB1, DHTKD1

Column: Table_4.XLSX-Glial_cell_type_specific-Unnamed_284
Caption: 2011; Werling et al., 2016. The genes in these gene sets are summarized in **Supplementary Table 4**  Click here for additional data file
Genes (5): RDX, GNPTAB, SLA, FABP7, TLR2

Column: Table_4.XLSX-Glial_cell_type_specific-Unnamed_285
Caption: 2011; Werling et al., 2016. The genes in these gene sets are summarized in **Supplementary Table 4**  Click here for additional data file
Genes (5): WRNIP1, LAPTM5, ERC2, RFTN1, SLAMF9

Column: Table_4.XLSX-Glial_cell_type_specific-Unnamed_286
Caption: 2011; Werling et al., 2016. The genes in these gene sets are summarized in **Supplementary Table 4**  Click here for additional data file
Genes (5): CDC14A, FLT1, SLC15A3, SPTBN1, RFXANK

Column: Table_4.XLSX-Glial_cell_type_specific-Unnamed_287
Caption: 2011; Werling et al., 2016. The genes in these gene sets are summarized in **Supplementary Table 4**  Click here for additional data file
Genes (5): AASS, RHOU, ERBIN, TCF7L2, SLC16A6

Column: Table_4.XLSX-Glial_cell_type_specific-Unnamed_288
Caption: 2011; Werling et al., 2016. The genes in these gene sets are summarized in **Supplementary Table 4**  Click here for additional data file
Genes (5): TALDO1, LRP4, MRAS, RHPN2, SLC2A5

Column: Table_4.XLSX-Glial_cell_type_specific-Unnamed_289
Caption: 2011; Werling et al., 2016. The genes in these gene sets are summarized in **Supplementary Table 4**  Click here for additional data file
Genes (5): SLC37A2, PLPP3, RNF130, RNF122, SPIB

Column: Table_4.XLSX-Glial_cell_type_specific-Unnamed_290
Caption: 2011; Werling et al., 2016. The genes in these gene sets are summarized in **Supplementary Table 4**  Click here for additional data file
Genes (5): SLC38A6, THBS2, DMD, PEX5L, RNF135

Column: Table_4.XLSX-Glial_cell_type_specific-Unnamed_291
Caption: 2011; Werling et al., 2016. The genes in these gene sets are summarized in **Supplementary Table 4**  Click here for additional data file
Genes (5): VNN1, BIRC2, ZNF3, RNF13, SLC7A7

Column: Table_4.XLSX-Glial_cell_type_specific-Unnamed_292
Caption: 2011; Werling et al., 2016. The genes in these gene sets are summarized in **Supplementary Table 4**  Click here for additional data file
Genes (5): ZFP36, RNF141, SLC9A9, ADK, PLAT

Column: Table_4.XLSX-Glial_cell_type_specific-Unnamed_293
Caption: 2011; Werling et al., 2016. The genes in these gene sets are summarized in **Supplementary Table 4**  Click here for additional data file
Genes (5): SPART, LTB, SLC41A1, RNF43, SNX2

Column: Table_4.XLSX-Glial_cell_type_specific-Unnamed_294
Caption: 2011; Werling et al., 2016. The genes in these gene sets are summarized in **Supplementary Table 4**  Click here for additional data file
Genes (5): GNA13, SNX5, KIF1B, TCTN3, RNF7

Column: Table_4.XLSX-Glial_cell_type_specific-Unnamed_295
Caption: 2011; Werling et al., 2016. The genes in these gene sets are summarized in **Supplementary Table 4**  Click here for additional data file
Genes (5): SP110, RETSAT, TGFA, ZCCHC24, RNLS

Column: Table_4.XLSX-Glial_cell_type_specific-Unnamed_296
Caption: 2011; Werling et al., 2016. The genes in these gene sets are summarized in **Supplementary Table 4**  Click here for additional data file
Genes (5): TTYH2, SPI1, RTKN2, KLHDC3, DKK3

Column: Table_4.XLSX-Glial_cell_type_specific-Unnamed_297
Caption: 2011; Werling et al., 2016. The genes in these gene sets are summarized in **Supplementary Table 4**  Click here for additional data file
Genes (5): RTKN, PLEKHG3, SPIDR, ALOX5, PPARA

Column: Table_4.XLSX-Glial_cell_type_specific-Unnamed_298
Caption: 2011; Werling et al., 2016. The genes in these gene sets are summarized in **Supplementary Table 4**  Click here for additional data file
Genes (5): TIFA, S1PR5, GABRA6, SHMT1, SRGAP2

Column: Table_4.XLSX-Glial_cell_type_specific-Unnamed_299
Caption: 2011; Werling et al., 2016. The genes in these gene sets are summarized in **Supplementary Table 4**  Click here for additional data file
Genes (5): SASS6, NFKBIZ, EBP, MEP1A, SSH2

Column: Table_4.XLSX-Glial_cell_type_specific-Unnamed_300
Caption: 2011; Werling et al., 2016. The genes in these gene sets are summarized in **Supplementary Table 4**  Click here for additional data file
Genes (5): STAB1, SBDS, MERTK, STRN, ACADL

Column: Table_4.XLSX-Glial_cell_type_specific-Unnamed_301
Caption: 2011; Werling et al., 2016. The genes in these gene sets are summarized in **Supplementary Table 4**  Click here for additional data file
Genes (5): MAPKAPK3, AGFG1, DEPDC1B, SC5D, STAG3

Column: Table_4.XLSX-Glial_cell_type_specific-Unnamed_302
Caption: 2011; Werling et al., 2016. The genes in these gene sets are summarized in **Supplementary Table 4**  Click here for additional data file
Genes (5): SH3TC2, TOM1L1, PKMYT1, SCARB2, STK3

Column: Table_4.XLSX-Glial_cell_type_specific-Unnamed_303
Caption: 2011; Werling et al., 2016. The genes in these gene sets are summarized in **Supplementary Table 4**  Click here for additional data file
Genes (5): ASCL1, NEDD9, SCCPDH, SUSD1, GPD1

Column: Table_4.XLSX-Glial_cell_type_specific-Unnamed_304
Caption: 2011; Werling et al., 2016. The genes in these gene sets are summarized in **Supplementary Table 4**  Click here for additional data file
Genes (5): FYN, PON2, SCD, SUSD3, ZNF787

Column: Table_4.XLSX-Glial_cell_type_specific-Unnamed_305
Caption: 2011; Werling et al., 2016. The genes in these gene sets are summarized in **Supplementary Table 4**  Click here for additional data file
Genes (5): HEATR3, SYK, SEC11C, ITM2B, SORBS1

Column: Table_4.XLSX-Glial_cell_type_specific-Unnamed_306
Caption: 2011; Werling et al., 2016. The genes in these gene sets are summarized in **Supplementary Table 4**  Click here for additional data file
Genes (5): SEC14L5, RASA2, TIMP3, TAGAP, DENND11

Column: Table_4.XLSX-Glial_cell_type_specific-Unnamed_307
Caption: 2011; Werling et al., 2016. The genes in these gene sets are summarized in **Supplementary Table 4**  Click here for additional data file
Genes (5): DTNA, SECISBP2L, TBXAS1, CDS2, MIOS

Column: Table_4.XLSX-Glial_cell_type_specific-Unnamed_308
Caption: 2011; Werling et al., 2016. The genes in these gene sets are summarized in **Supplementary Table 4**  Click here for additional data file
Genes (5): RASSF8, TGFBI, RB1, SEMA3D, SPIRE1

Column: Table_4.XLSX-Glial_cell_type_specific-Unnamed_311
Caption: 2011; Werling et al., 2016. The genes in these gene sets are summarized in **Supplementary Table 4**  Click here for additional data file
Genes (5): TLR2, GPAM, SERINC5, ESRRG, TMBIM1

Column: Table_4.XLSX-Glial_cell_type_specific-Unnamed_312
Caption: 2011; Werling et al., 2016. The genes in these gene sets are summarized in **Supplementary Table 4**  Click here for additional data file
Genes (5): SERPIND1, PROCA1, TLR7, TJAP1, ZNF428

Column: Table_4.XLSX-Glial_cell_type_specific-Unnamed_313
Caption: 2011; Werling et al., 2016. The genes in these gene sets are summarized in **Supplementary Table 4**  Click here for additional data file
Genes (5): TMCO4, SGK2, URM1, ITSN1, PRP4K

Column: Table_4.XLSX-Glial_cell_type_specific-Unnamed_314
Caption: 2011; Werling et al., 2016. The genes in these gene sets are summarized in **Supplementary Table 4**  Click here for additional data file
Genes (5): TMEM106A, GEM, IDS, IGF2BP2, SH3GL3

Column: Table_4.XLSX-Glial_cell_type_specific-Unnamed_315
Caption: 2011; Werling et al., 2016. The genes in these gene sets are summarized in **Supplementary Table 4**  Click here for additional data file
Genes (5): SOCS1, SDSL, SIRT2, TTLL7, TMEM119

Column: Table_4.XLSX-Glial_cell_type_specific-Unnamed_316
Caption: 2011; Werling et al., 2016. The genes in these gene sets are summarized in **Supplementary Table 4**  Click here for additional data file
Genes (5): CLN8, NAIP, ALDH7A1, TMEM86A, SLAIN1

Column: Table_4.XLSX-Glial_cell_type_specific-Unnamed_317
Caption: 2011; Werling et al., 2016. The genes in these gene sets are summarized in **Supplementary Table 4**  Click here for additional data file
Genes (5): EMP1, SLC22A23, PGAP6, CTSC, RFTN1

Column: Table_4.XLSX-Glial_cell_type_specific-Unnamed_318
Caption: 2011; Werling et al., 2016. The genes in these gene sets are summarized in **Supplementary Table 4**  Click here for additional data file
Genes (5): TIPE2, PSD2, GSTM2, CCL1, SLC25A10

Column: Table_4.XLSX-Glial_cell_type_specific-Unnamed_319
Caption: 2011; Werling et al., 2016. The genes in these gene sets are summarized in **Supplementary Table 4**  Click here for additional data file
Genes (5): RBKS, TNFRSF11A, EIF4G3, CHST2, SLC25A1

Column: Table_4.XLSX-Glial_cell_type_specific-Unnamed_320
Caption: 2011; Werling et al., 2016. The genes in these gene sets are summarized in **Supplementary Table 4**  Click here for additional data file
Genes (5): MAOA, SLC4A2, TNFRSF1B, SLC25A38, DHRS3

Column: Table_4.XLSX-Glial_cell_type_specific-Unnamed_321
Caption: 2011; Werling et al., 2016. The genes in these gene sets are summarized in **Supplementary Table 4**  Click here for additional data file
Genes (5): SLC35A2, ANKRD29, TNFSF9, MFAP3, SLC35B2

Column: Table_4.XLSX-Glial_cell_type_specific-Unnamed_322
Caption: 2011; Werling et al., 2016. The genes in these gene sets are summarized in **Supplementary Table 4**  Click here for additional data file
Genes (5): KLF13, SLC44A1, TREM2, BCAR3, RND2

Column: Table_4.XLSX-Glial_cell_type_specific-Unnamed_323
Caption: 2011; Werling et al., 2016. The genes in these gene sets are summarized in **Supplementary Table 4**  Click here for additional data file
Genes (5): SLC45A3, BCAR1, DECR1, CMTM3, TRIM21

Column: Table_4.XLSX-Glial_cell_type_specific-Unnamed_324
Caption: 2011; Werling et al., 2016. The genes in these gene sets are summarized in **Supplementary Table 4**  Click here for additional data file
Genes (5): TUBB6, SLC48A1, TYMP, MAPK4, TMPRSS5

Column: Table_4.XLSX-Glial_cell_type_specific-Unnamed_325
Caption: 2011; Werling et al., 2016. The genes in these gene sets are summarized in **Supplementary Table 4**  Click here for additional data file
Genes (5): SLC5A11, CSPG5, ABL1, ABCC3, TUFT1

Column: Table_4.XLSX-Glial_cell_type_specific-Unnamed_326
Caption: 2011; Werling et al., 2016. The genes in these gene sets are summarized in **Supplementary Table 4**  Click here for additional data file
Genes (5): SLCO3A1, HOXD9, HBEGF, TWF1, MMP2

Column: Table_4.XLSX-Glial_cell_type_specific-Unnamed_327
Caption: 2011; Werling et al., 2016. The genes in these gene sets are summarized in **Supplementary Table 4**  Click here for additional data file
Genes (5): SCARB2, TYMS, AGL, ARL4C, SLPI

Column: Table_4.XLSX-Glial_cell_type_specific-Unnamed_328
Caption: 2011; Werling et al., 2016. The genes in these gene sets are summarized in **Supplementary Table 4**  Click here for additional data file
Genes (5): TYROBP, SMAD7, PSEN1, SUSD4, AMIGO2

Column: Table_4.XLSX-Glial_cell_type_specific-Unnamed_329
Caption: 2011; Werling et al., 2016. The genes in these gene sets are summarized in **Supplementary Table 4**  Click here for additional data file
Genes (5): UAP1L1, KIF26A, IL1RAP, SMCO3, CHSY1

Column: Table_4.XLSX-Glial_cell_type_specific-Unnamed_330
Caption: 2011; Werling et al., 2016. The genes in these gene sets are summarized in **Supplementary Table 4**  Click here for additional data file
Genes (5): PAPSS2, SNX15, ST6GALNAC5, CDC37L1, VAV1

Column: Table_4.XLSX-Glial_cell_type_specific-Unnamed_331
Caption: 2011; Werling et al., 2016. The genes in these gene sets are summarized in **Supplementary Table 4**  Click here for additional data file
Genes (5): DSCAML1, VCAN, SPECC1, PDGFRL, PDPN

Column: Table_4.XLSX-Glial_cell_type_specific-Unnamed_332
Caption: 2011; Werling et al., 2016. The genes in these gene sets are summarized in **Supplementary Table 4**  Click here for additional data file
Genes (5): WDFY4, EFNB3, CASK, DPY19L3, SPART

Column: Table_4.XLSX-Glial_cell_type_specific-Unnamed_333
Caption: 2011; Werling et al., 2016. The genes in these gene sets are summarized in **Supplementary Table 4**  Click here for additional data file
Genes (5): WSB1, NR1D2, SPTLC1, TRPS1, EPN2

Column: Table_4.XLSX-Glial_cell_type_specific-Unnamed_334
Caption: 2011; Werling et al., 2016. The genes in these gene sets are summarized in **Supplementary Table 4**  Click here for additional data file
Genes (5): SRD5A1, C4B, WWP1, SYT11, FGFR2

Column: Table_4.XLSX-Glial_cell_type_specific-Unnamed_335
Caption: 2011; Werling et al., 2016. The genes in these gene sets are summarized in **Supplementary Table 4**  Click here for additional data file
Genes (5): ZC3H12C, IDH2, SRPK3, GAS7, RGP1

Column: Table_4.XLSX-Glial_cell_type_specific-Unnamed_336
Caption: 2011; Werling et al., 2016. The genes in these gene sets are summarized in **Supplementary Table 4**  Click here for additional data file
Genes (5): ELOA, RGS16, ZNF274, GPRC5B, ST18

Column: Table_4.XLSX-Glial_cell_type_specific-Unnamed_337
Caption: 2011; Werling et al., 2016. The genes in these gene sets are summarized in **Supplementary Table 4**  Click here for additional data file
Genes (5): ZNF710, SYDE2, STMN4, FSCN2, GBP6

Column: Table_4.XLSX-Glial_cell_type_specific-Unnamed_338
Caption: 2011; Werling et al., 2016. The genes in these gene sets are summarized in **Supplementary Table 4**  Click here for additional data file
Genes (5): SULF2, STRN, PPEF2, ZSWIM6, VEGFC

Column: Table_2.XLSX-Shank2-HT-CTX-Supplementary_Table_2_DEGs_from_the_cortical_hippocampal_and_striatal_transcripts_in_Shank2-HT_and_Shank2-HM_mice
Caption: and 108 DEGs (adjusted p < 0.05), respectively, relative to WT (Figure 1A and **Supplementary Table 2**)  Click here for additional data file
Genes (6): LFNG, SHANK2, ST8SIA2, LRRC47, SST, CEP350

Column: Table_2.XLSX-Shank2-HM-CTX-Supplementary_Table_2_DEGs_from_the_cortical_hippocampal_and_striatal_transcripts_in_Shank2-HT_and_Shank2-HM_mice
Caption: and 108 DEGs (adjusted p < 0.05), respectively, relative to WT (Figure 1A and **Supplementary Table 2**)  Click here for additional data file
Genes (108): C12orf57, TLL2, ERGIC3, DLK1, SPATA31F1, UTRN, WNT2B, CRHBP, TPCN2, MYPN, COL23A1, PCLO, SH3BGRL3, HSBP1, SLC22A2, HSPH1, XPOT, PDYN, VIP, LRRC47, BAALC, STAC2, ABCC8, HRK, CCDC3, DTL, KCTD4, ZCCHC12, RSPH10B2, DMXL2, INHBA, PDXP, CLSTN2, CLCC1, HCRTR1, KCNC1, COL15A1, CDH13, CPNE6, SMOC2, LYPD1, CFAP100, IDO2, SLC6A1, ST8SIA2, SYNPR, PCGF5, IGFBP4, RSPO1, YPEL1, PCDHGB7, ADAMTSL5, EMP1, IFIT2, LY6H, FAT1, TMEM9, FOCAD, RPH3A, KCNS3, PKHD1L1, DIRAS2, KLHL33, ITGA3, KNDC1, ERICH3, SEMA5A, LRPAP1, PVALB, RFXAP, C11orf96, PCDHA10, HERC6, COL1A2, TMEM100, SLC24A2, FKBP1A, FOSB, OLFM3, LZTR1, ZFP57, KCNT2, NRP2, WFS1, FAM43A, KRT80, C3orf38, ADCY1, ARL2BP, CDHR1, ARRDC2, SCN7A, ABLIM3, PNRC1, RTN4RL2, TH, SCN4B, NNAT, CCND1, PITPNC1, ACHE, KIF1A, CYP26B1, LAMB1, ARPP21, SHANK2, CHRNB3, MYL4

Column: Table_2.XLSX-Shank2-HT-HPC-Supplementary_Table_2_DEGs_from_the_cortical_hippocampal_and_striatal_transcripts_in_Shank2-HT_and_Shank2-HM_mice
Caption: and 108 DEGs (adjusted p < 0.05), respectively, relative to WT (Figure 1A and **Supplementary Table 2**)  Click here for additional data file
Genes (14): SOX17, RPA1, TEAD3, HS3ST5, SPINT1, SLC38A11, AGMO, EXO1, DNAH5, SHANK2, NOTCH4, OR2AK2, TCP1, PDLIM1

Column: Table_2.XLSX-Shank2-HM-HPC-Supplementary_Table_2_DEGs_from_the_cortical_hippocampal_and_striatal_transcripts_in_Shank2-HT_and_Shank2-HM_mice
Caption: and 108 DEGs (adjusted p < 0.05), respectively, relative to WT (Figure 1A and **Supplementary Table 2**)  Click here for additional data file
Genes (751): PIAS2, OTUD7A, SLC7A4, MAP6D1, TMEM65, GBP6, LZTR1, PPP3CA, CRLS1, JUN, BDNF, ATL1, TIGAR, SFXN2, CYB5R4, GTF2H1, BAIAP2L1, MVP, MRPL17, PIEZO1, PLEKHG2, RPL37, MYBBP1A, TDRP, INTU, ZMYM2, AGPAT5, ADD1, CASD1, LRP11, ARGLU1, CCDC71L, SPINT2, AKIRIN2, USP12, TMEM263, CLMP, GNPDA2, CYB561, WNT2, C1orf50, RPL26, EHD3, CDH8, PLAGL1, SCHIP1, RAB6A, ARHGAP39, SC5D, KLK8, RNF152, STXBP2, COQ8A, COL4A3, GLIS2, PCSK1, TSPYL5, COL4A5, ATP2B1, DCAKD, PLXNB2, ZNF546, TNS4, NCK2, OLFM2, NALF1, COL5A1, MUS81, AK4, BCAM, HEMK1, SCRIB, ARL8B, MTG1, SPECC1, EMILIN1, NAA50, LRRC27, DAPP1, ENOX1, NOP58, HEXD, RAI14, ACTR2, RAB35, NCDN, SLU7, ARF3, SFRP1, RPL10, SLC8A2, SRP54, ARHGEF40, RBM25, GPR85, TMEM184C, HIVEP1, SPINT1, PRKCG, ZNF667, SLMAP, NFIB, IGFBP4, SORL1, EFS, EFNA5, NACAD, VWA5B2, ZFR, RIN1, ATP13A4, KPNA3, CSNK1A1, GSPT2, CCDC157, CAMK2B, FAP, MAP2K2, MAFB, VCPIP1, COL14A1, WAC, ENO3, EVC2, ICAM5, TUBB2B, FZD7, ANKRD34C, ARHGEF17, RGS8, BHLHE41, PLXNA3, RASGRP1, RAB2A, FZD4, CACNB1, ST6GALNAC3, PIP5K1A, UTP23, PRMT8, HNRNPL, SCOC, CD52, UCK2, S100A11, CRMP1, CERS1, RAB40B, MPDZ, FAM217B, NDRG3, SRSF5, SPRN, BTBD1, GPRC5C, UBE2E3, HNRNPAB, ARRDC2, SZT2, SLC24A3, ZNF692, MGP, TBC1D9B, QSOX1, C1QTNF5, EPHA4, PAQR9, KLHL2, DPP6, PGPEP1, RELN, ITPRIPL1, DDX10, LGMN, SAMD15, TCTN3, LZTS2, KATNAL1, ELN, PCDHGB2, ANTXR1, PTPN1, PLCB1, NAA40, SLC16A11, STRAP, LTBP3, MMD, COG5, CDK10, CDH9, SEC14L2, GABBR2, PPM1E, ADRA2C, LAMA5, SLC12A9, BMP6, NEUROD2, PDHX, UBE2H, SHISA6, AIFM1, ZSWIM6, ATP13A1, NAA30, GNAQ, DDX1, NAMPT, ESPN, FOXJ3, DESI2, GPR27, RPS12, SERPINA3, UBE3C, ADAMTS2, NPY2R, LMO3, INHBA, HPCA, SKIL, CLASRP, ZEB2, HSP90AA1, TPGS2, CHN1, WFDC2, RUVBL1, CBR4, CNKSR2, RNF34, CREG2, ATP2C1, SPHKAP, ACAA2, ABTB3, CHGB, EGR3, GPR63, RTN4RL1, TAOK3, PYGM, PPIP5K2, RALA, PTPN9, CIAO1, SCG2, TPCN2, ERGIC1, HLA-DQB1, GPNMB, RBFOX3, FAM135A, SLC47A2, HFE, TINAGL1, ST6GALNAC4, CC2D1B, ABCA7, ENC1, SEMA3E, RPS6, SCPEP1, FGF10, RIMBP2, NCKAP5L, SCAMP1, CD2AP, CUL7, RRAGD, RGSL1, SIRT3, RPS8, FAM13C, UST, BHLHE22, TEX9, CLVS1, SNRPB, BTBD9, DNAJA2, HSPD1, PKP2, ACOX3, SON, SMOC2, NCKAP1, NDST2, OLFM4, PTGIS, UCHL3, SHROOM2, LTBP4, SREBF1, PTGS2, RPS11, UGT1A6, BMP7, NCBP1, AJAP1, MAN2C1, EFEMP2, SFR1, RPL9, CALM1, NOTCH4, WBP4, ORAI2, SLC25A46, FHOD1, PJA2, HCFC2, STARD9, BIRC6, LGALS3BP, MTCL3, RPL22, AOX1, CCND1, PPID, MAPK1, KCNT1, SELENBP1, ZNF467, FBXO11, ADGRB2, ITGA3, MOAP1, PCNT, ST6GALNAC2, SLC35F3, RABGAP1L, HLA-DRB5, DENND6B, WHRN, PPP2R5C, DCTN5, DLGAP1, ST7L, SEMA3F, OSGEP, LSR, PDGFRB, ERC2, PPP1R3B, RPL39, ATG12, GOLM1, AP3S1, GGA1, BAG4, BRAP, ZFPM1, ELK1, LSM1, MCM9, ZNF442, ACVR1, PENK, PERP, STAM, PLK2, ARHGAP12, RBFOX1, TMEM158, SRRM2, FLT3LG, FYN, CCT6A, SORBS3, COL16A1, ETF1, KCNS2, TRIM2, AP1AR, DCAF6, SIPA1L3, PLEKHA2, GMFB, RACK1, FAM53B, CUX1, BLNK, SCARA5, YPEL5, NDUFA10, DUSP18, OSBPL6, CDH11, MGAT5, GNB1, LGI2, PITPNM1, NRBP2, ATP10D, SYNDIG1, ABHD6, GAD1, RAB18, RASGRP2, SORT1, IQGAP2, RNF157, DR1, ABHD14B, FBXO25, CHRM1, PPP1R1A, HLA-DQA1, TCP1, C2CD2L, SRRT, SLC37A3, AZIN2, TRIP6, GPR83, CTXND1, ACBD4, SLC75A1, CALM3, RPS20, RTN4RL2, KRT9, LMX1A, ISLR2, ARMCX3, SUSD4, SPAG4, ZBTB11, TXNIP, EIF4E, RPS19, PPP4R4, PPP3R1, FAM43A, MAP4, EPC2, RNF213, PAMR1, TOX4, STAU2, ZBTB18, RAB9B, DGCR6, SMIM13, NECTIN3, GNPTAB, COMT, CLCN2, ARL6IP5, CHKB, BRINP1, IPPK, MICU3, PSMC6, CNOT2, LIN7C, ABI1, UBE2W, TWF1, PLEKHA7, KIF13A, MSX1, RPS14, SLC16A9, CPQ, SNRPF, ALDH1A1, EYA2, KIF2A, UCP2, NPTX2, RPE, ABR, SLC16A12, SCAF1, DNHD1, POLG, YWHAZ, GTF2E1, PCOLCE, CADM3, BCAN, SS18, ERAP1, RAB30, ARL15, CTXN3, UBTD2, PSMD1, ST8SIA3, TOMM70, GNAZ, IGF2, SNN, MAGI2, ACVR1C, FKBP1A, TIMM29, ICE1, RGL2, PCDHGC5, RAB10, NEUROD6, MBD6, CDK17, ARHGEF5, CAV1, PPP2R2C, SAPCD2, CRCP, NHSL3, LARS1, ARHGEF9, ZHX1, GHITM, PTPRA, MYO5C, PHOSPHO2, CDT1, GRIA1, SEC23A, NDRG1, MARVELD1, MRPL58, LRRC38, RASGRF1, FXYD6, ALS2CL, TTL, TRHDE, HSPH1, RNF145, MSI1, NR4A3, CLDN1, C5orf22, RGL1, PPP2CA, HNRNPC, CFAP69, SYNPR, BMF, KCNAB2, HAPLN4, RPS4Y1, MOV10, TRPC3, UBE2B, CHD5, GPHN, ACSL4, CNTROB, DNAJA1, SLC1A1, ADORA1, PDHB, CCND2, SEC23IP, FBXL12, SEZ6L, CAP1, PSME3, CGN, TMEM50B, ST3GAL2, MPP4, BCL11B, ACSL3, RPS27A, UGCG, SKI, STUM, RASL10A, PHF20, SOX17, TSPAN13, PCDH20, SLC7A14, ACE, RECK, MYL12B, NAPB, COL24A1, RNF187, COMMD8, UBQLN1, BTBD8, CAMTA1, FAM171A1, PLCD1, TSPAN5, WFIKKN2, PABPN1, COL26A1, OLFML2B, CAP2, VPS35, OR2AK2, VTN, CYP7B1, MAK, CTNNAL1, TRIM66, PRKCE, ESYT1, PFAS, NR3C2, FHOD3, DGKB, CDR2, TMX2, KLHL9, PDLIM1, RPRM, POFUT4, TRIOBP, CTSZ, F11R, C1QL2, SLC19A1, RTF1, FRRS1L, NEFL, SRC, SHANK2, NMT1, LRRC10B, ZNF804A, CAB39, CAMK2A, GABRB3, CABIN1, APOD, MAL2, LENG8, MAPRE1, MTPN, DGKG, SYNGR2, PLCD3, GREM1, TNS2, OLA1, TMPO, SYTL2, ABLIM3, ARL4D, ZDHHC2, JSRP1, SMO, CHCHD3, KLHDC2, ATF6, TMEM59, DAGLA, AGFG1, MYH3, SLC4A2, PRICKLE2, ATP11B, DLG3, ABI3BP, COL6A2, RAB11A, RPL24, CTDSP1, MPEG1, NFKBIA, TANC1, SLC6A1, BAD, NHSL1, KPNA1, NELL2, LAMA1, ANO3, KLHDC8A, CISH, SRR, FASTKD3, PCDH8, LYNX1, ELF4, CYB5B, RAD23B, FBXO45, SH3BP5, CFAP418, TOMM20, GHSR, OTUB2, RGS11, RPS21, ITGA5, CACNA2D1, CEBPB, COA5, TPRA1, CD74, FOXM1, DOC2B, NPTX1, ARPC2, CTSA, ABCE1, PITPNA, ATP1B1, NUMBL, COL12A1, SUN2, ZFAND3, CGGBP1, SEC22B, GSTM1, PLA2G2F, RPL13A, SLC27A1, GABBR1, HSPA4, FBXW11, INTS1, SLC35E1, PCGF2, PROX1, ACACB, TPM1, CADM4, EML1, LOXL2, KIF5C, NLGN1, ARHGAP28, ATP6V1C1, ZNF703, ZNF770, KIAA1671, GRB2, SYT13, SMIM10L1, MTMR11, KMT5A, MOB4, OVOL2, EMB, RALGPS2, UBE2G2, RXFP1, CYFIP2, SLITRK5

Column: Table_2.XLSX-Shank2-HT-STR-Supplementary_Table_2_DEGs_from_the_cortical_hippocampal_and_striatal_transcripts_in_Shank2-HT_and_Shank2-HM_mice
Caption: and 108 DEGs (adjusted p < 0.05), respectively, relative to WT (Figure 1A and **Supplementary Table 2**)  Click here for additional data file
Genes (14): LRRC9, CR2, SLC7A5, COMMD8, C6orf47, CBX8, GP1BB, YAP1, TPMT, CFAP46, MYCBPAP, TMEM39A, DHX37, SLC1A2

Column: Table_2.XLSX-Shank2-HM-STR-Supplementary_Table_2_DEGs_from_the_cortical_hippocampal_and_striatal_transcripts_in_Shank2-HT_and_Shank2-HM_mice
Caption: and 108 DEGs (adjusted p < 0.05), respectively, relative to WT (Figure 1A and **Supplementary Table 2**)  Click here for additional data file
Genes (456): INA, PAIP1, CDH18, FAM76B, EML1, HHIP, JDP2, CHGB, MATR3, FBXL18, ARL5A, PHYHIPL, SPON1, SAR1B, FOS, APBB3, WNT2, AGAP2, UBLCP1, DSTN, SMC4, SC5D, DCC, ADGRA3, TMED7, RASA4B, S100PBP, WSCD2, FNDC1, CADM2, ABL1, VOPP1, SLC6A6, PAX6, TMEM59, TRIM59, GIPC2, FBXW7, ZFP57, OTOF, PASK, SIPA1L3, GABRA1, NFIB, HRAS, OSBPL10, FBXO45, SNTB1, CFAP46, RPL9, MCM6, PLA2G3, ITGAV, AMPH, CSDC2, GNB2, LAMC2, ZNF76, PIK3C2B, SCOC, ARHGAP25, RAD51C, CPLX3, SUN2, GDNF, SRRT, YWHAH, SLCO1A2, IGFN1, AEBP2, RPRM, DPP6, USP46, SLC5A7, CREG2, CAPNS1, SMYD2, PTPRK, SLC12A5, FUCA2, C3orf38, VPS8, LDB2, SKI, MGAT5B, BAG1, TRIM67, PDCD4, HABP4, ALDH1A1, R3HCC1L, NTSR1, HEATR6, SYT17, THBS4, CAMK4, PLK4, BTBD10, GATA2, DYNLL1, NPTX2, PA2G4, ECE2, GRM5, SFR1, GPR22, HMGCS1, CISD3, UNC5C, TP53I11, ECEL1, MLIP, TBX2, L1CAM, MYH14, MRPL33, RAB8A, TRAT1, KCNK2, LSP1, TBC1D16, LARGE1, HMGN3, SYT12, SLC9A5, PTP4A1, FAM219B, MTCH2, SFI1, FRAS1, KAT5, MT-ND5, SLC16A6, TPPP, KRT9, TSLIG3A, CCT6A, REPIN1, LRRC61, DNAJB6, TRAPPC4, SLBP, ATXN1, UBE2R2, CXXC4, ATRIP, TERF1, TPBGL, NAPEPLD, PAK1, MLLT10, ACSS2, ABCA1, DEPDC5, FMO1, GPR83, SCCPDH, SCRN1, TPM3, CEP57, MASP1, CHRM4, DGKH, KRAS, SYP, SH3PXD2A, IDO1, RALA, PLD5, CHDH, RGS9, SLC4A4, GABRG2, SV2B, SPRN, SYN2, CDK14, SORCS2, FAM135A, PGM2L1, CRTC1, DHRS1, PLS3, GULP1, REXO1, NTN3, FKBP9, EFR3B, MLLT11, NRXN3, SERF1B, DCHS2, FBLN2, ITGAM, SH3BGRL, MNT, CACNA1H, MYO3B, LAMC1, CORO7-PAM16, ADORA2A, HSP90AA1, GALNT15, LMTK3, CSGALNACT1, ZNF451, INF2, BHLHE22, OXR1, DPP10, CRYM, C1QL3, SNRPN, KCNH1, CDC5L, PRSS35, SMIM13, FBXL16, SLC25A46, SOBP, BRINP2, SRP9, PLCL1, HVCN1, MEF2C, DDIT4L, CBFA2T3, SOX4, GPRIN1, SELENOM, INPP5A, CDIPT, HNRNPL, RAP1B, ADCK2, MAP1S, KDM4B, TMEM132E, COMMD8, LRRC10B, NEURL1, PAFAH1B1, ITIH5, HEG1, AK5, CDK2AP1, DAZL, IPO5, AARS1, SREBF1, AKIRIN2, ZDHHC22, TRPC3, GDAP1L1, FREM2, CNR1, LHX6, TMBIM1, PCSK7, STK39, KLC1, ACLY, NKX2-1, GRID1, SSBP3, GRIN2C, BCAN, RAD54B, ENTPD3, CCNJL, PCSK5, NRG3, MT-ND3, RBM6, PAK6, SMAP1, HSPA4, ADGRL3, IGF1, ADCY8, C1QTNF4, ATP6V1G2, NDRG3, USP28, RPS19, SERINC2, SLC6A7, ENC1, SERPINI1, KRABD3, RPL22L1, OPCML, ISLR2, MKI67, PPM1H, NLK, CHAT, ACSL4, SH3D19, SEC31A, B3GALT2, TMEM108, ZMYM1, PTPRE, DLGAP3, JPH3, GIGYF1, PRKAR1B, CLDND1, WNT9A, NFIL3, LRRC27, ZNF367, CPNE5, KCNG1, NCAPG, SHANK3, RYR3, CASQ2, FREM1, RNF146, BEGAIN, NAPB, RPL24, GRIN1, SUFU, ADORA1, UPB1, FGF12, BMX, CHRNA4, FAIM2, SHANK2, HLA-DMA, EXT1, PTP4A2, EIF3B, TACR1, SHISA4, TPX2, DCTN4, PRKCB, PDXDC1, DUSP1, ARHGAP44, SCN3A, DNMT3A, PDE1B, SFRP1, UGCG, ATP6AP1, SLA, KCNQ3, ST3GAL1, UCHL5, MYH10, RAB11A, MUC3A, PCDHB14, ZNF322, DZIP1L, NOP58, MINK1, PCDHB16, TPST2, RFX4, MAP3K5, NPTN, ST3GAL5, TRNP1, LRFN2, ADRA2C, STRBP, NOS1, RAP2A, SSBP4, AJM1, ZNF251, KLHDC2, PCDHGA4, RORA, RAPGEFL1, RAD23B, CRHBP, RASL10B, NGEF, SSTR4, ATP1B1, AP2M1, SATB1, ATXN10, NTRK3, OLA1, PCDH11X, KIF3A, FBLN5, CSRNP1, SCHIP1, GPM6A, DYRK2, KCNG3, ZNF697, SOWAHA, CCDC25, HCFC1R1, PITPNA, LANCL2, PLXND1, RYR1, RASL10A, DACH1, FCHO1, HAUS3, LDAF1, E2F1, SYNDIG1L, RAB35, FLRT2, RBM4B, UBA7, CCT8, SMPD3, RAB26, RAB6A, POLDIP3, INPP5D, CMC2, PSD, ATP6V1C1, STMN2, GPR155, AHR, C1D, KHDRBS3, KLC3, FMN1, HAS3, UNC13C, FEZF2, CPLX2, ARHGAP33, RASGRP2, SRRM4, SULF1, MFSD1, KCNT1, GFAP, ELAVL2, CRISPLD1, RAB3A, CCNL1, EML5, REEP5, MAS1, EHMT2, YPEL1
